Paper: PMC8329233 (part 4 of 4)
Gene lists read by software from the paper's tables and supplementary files (Rummagene). Names were converted to human gene symbols, whatever the organism studied; row order is not kept.

Column: 41598_2021_95122_MOESM10_ESM.xlsx-Periphery_-_Late_VS_Normal-Periphery_Late_AMD_VS_Normal_up-regulated_genes_retained_for_pathway_analysis
Caption: Supplementary Information 10
Genes (445): TYR, ANGPTL5, CYP4Z1, ANG, SGCA, IGFBP7, DSE, PDK4, MME, TMEM151B, SLC19A3, PTPRC, RGS7BP, SNX16, IKBKE, CLSTN2, TLR5, ETS1, CD8A, FOLR2, KLRB1, FOXL1, LPL, H4C14, P2RX7, AOX1, TGFB1I1, ADRB2, TNFSF10, PIK3CD, THBS2, GGT5, LAMA4, DDIT4L, MMRN1, JPH2, DES, COL13A1, ACTG2, ASB14, LTF, POU4F2, PRRG4, PKN3, MTHFD2, GAPDHS, LAPTM5, TFAP2D, RBM24, MYOC, SLPI, GBP2, LAMC1, C1S, DMTN, MAP1LC3C, COL6A3, IFI44, PLEK, EBF1, GALNT15, AQP1, ADD2, GPR20, BCL11B, COLGALT2, SYNC, EBF2, UGT8, SUSD5, GAPT, MEOX2, KCNK12, SLAMF8, ATP6V1C2, H2AC12, LY9, KCNJ16, KCNQ5, IBSP, SYT2, COL1A1, TLR4, KCNJ3, ENPP1, HSD11B1, KCTD12, FABP3, ALDH1L2, PRPH, MYL1, TP63, KLF7, COL6A2, AHR, APOL3, SHH, CCR1, TMEM65, HTR2B, SHOX2, TMEM140, FAM114A1, PTX3, HECA, LAMB1, PLAT, UTRN, GPR161, GAS2L3, IRX1, ALDH1A1, F5, ARAP2, TIMP4, TGFBI, KLF4, FCGR3A, GIMAP2, AKAP19, TMEM51, SLC66A3, ACKR3, NEFH, HCAR1, CCDC73, MYADM, CNN1, LRRC8C, FPR3, BGN, GBP3, PCDH12, FGF12, HHIP, KCNA2, INPP5D, GATA2, GIMAP1, SYNPO2, GPSM3, SPTA1, S100A11, SLC6A17, PEAR1, PDGFRB, PTPN3, FBLN2, F2R, IL22RA1, FOXL2, PRKG2, TNFRSF21, TXLNB, MLANA, LRRC3B, GIMAP5, CD200R1, RASEF, SOD3, CCN2, JAKMIP2, PRRX2, EDNRA, C1QA, LGI2, IRAG1, RUNX3, KCNQ3, PRLR, TNXB, FRK, NRP2, MLPH, CD274, NLRC4, GLRX, ZACN, FBLN1, KNCN, TIPE2, RPL39, ANPEP, TBX15, IGFBP2, NEURL1B, FOXF2, C2, HTR1B, NOTO, DOK2, DYSF, GNG10, PLAC8, CCL4, STAB1, TAL1, S100A4, NPR3, SLC25A43, SLCO4C1, PTGIS, OSR2, SEMA3G, ABCG2, P2RY14, NR2F2, TLR8, TNFRSF10A, SNX9, IFIH1, TLR1, ST3GAL6, TNFSF15, HS6ST3, PDE4C, PIEZO2, NPY5R, LACC1, PRUNE2, DOCK2, PPARG, H3C11, CALCRL, LAX1, CCN5, FST, GIMAP6, MSX2, LY96, ANGPTL7, APBA1, STEAP1, XAF1, GPX8, SCARA5, STK17B, COL14A1, ANXA1, BOLA2, WNT9A, ST8SIA4, ANGPT1, IRX2, HAS2, CCR2, RSPO3, DCT, FIBIN, COL12A1, KLB, HPGDS, AKR1B10, IL1B, IFI16, HTATIP2, AQP9, ITGB3, PLXND1, EDARADD, CPLX1, THPO, SNAI2, IKZF3, FMOD, ISLR2, SPARCL1, ENG, P2RY12, SERPINE2, FN1, GIMAP4, FCER1G, SEMA3D, ELMO1, STMN2, H2BC11, AHNAK, PLLP, NMI, DAPP1, LPP, TMEM119, GHR, KLF5, GCNT4, DUOX1, FAT4, GBP1, SAMD9, CRHBP, IRX3, LPAR1, ANXA9, FLT4, ITGA1, RBPMS, LTBP1, MFSD6, IGFBP3, PERM1, RASL11A, STING1, EDA, CBR3, MYOZ3, TMEM229A, CSF1, FBXO40, PLAGL1, MCTP1, C7, LUZP1, GIMAP7, TRAF3IP3, TFEC, ST14, LNX1, LYVE1, NMNAT2, NEFM, NFE2L3, SLAMF6, ACTA1, PDE5A, CXCR2, CYP4X1, PTHLH, CDCP1, ITGAL, COL15A1, MYOZ2, RASSF5, TRIM6, IKZF1, FGD5, PALM3, WNT5A, TBC1D8B, FHDC1, CYTIP, UCHL1, EYA1, GCNT1, TLR2, PENK, MCOLN3, ANXA2, CLEC3B, NEXN, PRG4, EMILIN1, OMD, IHH, GABRE, DLC1, TBX1, GNB4, TXNIP, RERG, SGCD, THEMIS, OPN3, CD209, SELL, FABP4, AR, ST6GAL1, LCP2, PTGER4, HPGD, ALDH1B1, SHE, MYOCD, SP100, ADCY3, C1QC, CD69, MYC, HSPA2, OR2W3, MMACHC, KLF8, STK32A, KLHL30, KCNJ15, CARD16, FMO1, BDNF, FMO5, FOXC2, MAGED4, IRS1, PPP1R14A, MYL10, HECW2, FGL2, MYOT, FMO2, CPS1, FCGR2A, HRH1, OSMR, VCAN, TNFRSF11B, CD53, CSRP1, XIRP2, TGFBR3, APOB, IRF4, FGF10, PIK3CG, GBGT1, PTH1R, OLFML3, UBE2E2, TBX18, IL1RN, QRFPR, C1QB, CFD, HS3ST5, CLEC14A, CTHRC1, CD36, GJA5, PARP14, PLA2G4A, CD34, HPSE, ACADL, PTGES, ENTPD3, PGAP4, CD109, CYP3A5, DTX3L, CYTL1, FZD1, GIMAP8, TPBG, SCN1A, CALD1, LHFPL5

Column: 41598_2021_95122_MOESM10_ESM.xlsx-Periphery_-_Late_VS_Normal-Periphery_Late_AMD_VS_Normal_down-regulated_genes_retained_for_pathway_analysis
Caption: Supplementary Information 10
Genes (82): AP1G2, ATP6V1B1, EME2, OFD1, CLDND2, FBXW9, DDC, UNC119, PRL, MAN2C1, TUBGCP6, GIPR, EVL, RAD51AP1, PKMYT1, DDIT3, IGDCC3, RGS11, CHTF18, IFT20, DNAAF1, MYO9B, UBAP1L, SCTR, MMP23B, XRCC3, PDIA2, SNRNP70, SPATA7, MYO19, SAXO4, ODAD1, ELMO3, ENGASE, ATF4, BAIAP2L2, RHPN1, NOXO1, CYB5R2, WDR90, ITGA2B, BLM, SFI1, PKHD1, U2AF1L4, LENG8, PKD1, SPSB2, PITPNM3, RHOT2, CHMP6, RIBC1, HDC, LLGL2, CABP2, COL5A3, NOXA1, CCDC57, ROM1, PCSK4, HPX, ARHGEF16, ULK3, ATP4A, CROCC, RAD9A, NEIL1, NRL, XRRA1, NR2E3, COL9A1, SRSF5, CEP164, OVCH2, SPTBN5, IZUMO4, CRH, QPCTL, MAPK11, LMBR1L, PNKP, PRCD
